Paper: PMC6250667
Gene lists read by software from the paper's tables and supplementary files (Rummagene). Names were converted to human gene symbols, whatever the organism studied; row order is not kept.

Column: 41598_2018_35390_MOESM1_ESM.docx-0-Proteins_enriched_in_MS_with_FLAG_Foxi3
Caption: Foxi3 activity is regulated by phosphorylation. (A) Co-IP showing that Foxi3 is phosphorylated in HEK-**2**  Supplementary data
Genes (49): ACACA ATP5PB AURKA FARSA FOXI1 FOXI2 FOXI3 GYS1 GYS2 HNRNPH2 HPRT1 HSPA1A HSPA1B HSPA1L HSPA4 HSPA4L HSPA6 HSPA8 HSPH1 LRCH2 MAGED1 MRPS7 MSH2 PARP1 PDHB POLDIP2 PPP2CA PPP2CB PPP2R1A PPP2R2A PRKDC RAB35 RAF1 RPL39 SEC61A1 SFXN4 SLC25A1 SLC25A10 SLC25A22 SNRPB2 SSRP1 STT3A STUB1 TARS2 TIMM50 TUBA1C UBAC2 WDHD1 XPO1
